Paper: PMC7718790
Gene lists read by software from the paper's tables and supplementary files (Rummagene). Names were converted to human gene symbols, whatever the organism studied; row order is not kept.

Column: peerj-08-10320-s006.xls-CYSTEINE_AND_METHIONINE-Unnamed_1
Caption: prognostic model enriched these metabolism pathways significantly. LDHA enriched the cysteine and methionine pathway (**Table S6**)  Related genes enriched in the top five most significant enriched metabolism-related pathways in the high-risk group or low-risk group  Click here for additional data file
Genes (34): GOT2, TRDMT1, DNMT3L, MAT1A, CDO1, TAT, DNMT3A, MPST, APIP, AHCYL2, SDS, LDHA, CTH, LDHB, DNMT3B, MTAP, CBS, SRM, LDHC, LDHAL6B, AHCY, IL4I1, GOT1, AMD1, BHMT, MAT2B, ADI1, LDHAL6A, MTR, ENOPH1, AHCYL1, DNMT1, MAT2A, SMS

Column: peerj-08-10320-s006.xls-FRUCTOSE_AND_MANNOSE-Unnamed_1
Genes (33): FBP2, PFKM, PFKFB4, HK2, MTMR7, MTMR1, SORD, PHPT1, TPI1, PFKFB1, PFKL, GMPPA, KHK, AKR1B1, MTMR2, PMM1, HK1, FBP1, HK3, ALDOC, AKR1B10, GMPPB, GMDS, ALDOA, MTMR6, PFKFB3, PFKP, ALDOB, PFKFB2, GFUS, FPGT, MPI, PMM2

Column: peerj-08-10320-s006.xls-PURINE_METABOLISM-Unnamed_1
Genes (157): PDE6G, ADPRM, NPR1, PDE4A, ENTPD8, POLR3B, PDE4D, PDE6C, ENTPD1, PFAS, PDE8B, POLR1D, PDE4B, NPR2, PDE1C, PDE6A, AK2, PPAT, NT5E, FHIT, POLR3A, ADK, NT5C1A, AK7, PDE9A, NME1, POLR2L, NME2, POLR2E, POLR3GL, GART, POLR3C, ADCY5, POLR2H, PNPT1, ALLC, POLR3G, XDH, GMPR, ADCY2, POLE3, APRT, ITPA, AMPD3, GUCY2C, DGUOK, NME3, POLR1C, PRIM2, NT5C1B, ADCY8, GDA, POLR3D, PRPS2, POLR2A, NT5C2, PAPSS1, IMPDH1, NT5M, NME6, PRPS1, POLR2C, PDE1A, ADCY4, RRM2B, AK4, AMPD2, POLR2K, PNP, PRUNE1, ENPP3, CANT1, PKLR, POLR1E, DCK, PDE4C, NME5, GUCY2F, PAICS, AMPD1, ENTPD5, GUK1, POLE, PAPSS2, PRPS1L1, NUDT2, ENTPD3, GMPS, POLE2, NT5C3A, ADCY10, NUDT5, ENTPD4, POLR2J3, PKM, PDE5A, GUCY1A2, POLD4, PDE7B, GUCY1A1, POLD3, AK1, POLD1, POLR2F, URAD, PDE3A, ADCY1, PDE6B, ADSL, PDE2A, NT5C, ENTPD2, POLR2I, POLE4, POLR3K, POLR3H, IMPDH2, NME7, ADCY9, ADCY7, POLR2G, POLA1, POLA2, ENPP1, POLD2, PDE10A, POLR1B, NME1-NME2, ENTPD6, PRIM1, PDE1B, PDE11A, RRM1, POLR3F, POLR2J2, ADA, PDE8A, ADCY6, POLR1H, AK5, PDE6D, NME4, ADCY3, POLR2B, NUDT9, GUCY1B1, PDE3B, POLR1A, POLR2D, GMPR2, HPRT1, PDE7A, POLR2J, RRM2, PDE6H, GUCY2D, ATIC

Column: peerj-08-10320-s006.xls-PYRIMIDINE_METABOLISM-Unnamed_1
Genes (98): NME6, POLD1, POLR2J3, POLR3B, UCK1, NT5C1A, POLR2K, POLR3K, PNP, ENTPD6, CANT1, PRIM1, CTPS2, UPP2, POLR1C, DCK, ITPA, POLR2J, NT5M, NME4, RRM1, POLD3, NME3, POLR3F, RRM2B, ENTPD5, TK2, POLR3G, CDA, POLA2, NT5C, NUDT2, POLR3GL, ENTPD3, NT5E, POLR2D, POLR1B, POLR1E, TYMS, POLR2L, NME2, DCTD, UPP1, POLR3A, POLR2J2, POLR2F, CAD, ENTPD1, UCKL1, PRIM2, CMPK2, TYMP, UPRT, PNPT1, POLE, RRM2, POLR2G, DHODH, POLR2H, DUT, POLR2C, NT5C3A, POLR2A, POLD4, NME7, CMPK1, DPYS, POLR1H, POLR3D, ENTPD4, POLR3C, POLD2, POLR2I, POLA1, DPYD, UPB1, AK3, DTYMK, NT5C1B, POLE4, TXNRD2, POLR1D, NME5, POLR1A, POLE2, NME1-NME2, NME1, UCK2, TXNRD1, POLE3, POLR2B, NT5C2, POLR2E, ENTPD8, TK1, CTPS1, POLR3H, UMPS

Column: peerj-08-10320-s006.xls-ARACHIDONIC_ACID_METABOLISM-Unnamed_1
Genes (58): PLA2G12A, PLA2G4B, PLA2G10, GPX3, PTGES, TBXAS1, CYP4F2, PTGS1, ALOX15, CYP2B6, JMJD7-PLA2G4B, PTGS2, EPHX2, PTGDS, PLA2G2A, CYP4F3, AKR1C3, PLA2G2C, PTGES2, GPX6, HPGDS, PLA2G2D, GPX1, PLA2G12B, ALOX12B, GGT5, ALOX15B, CYP4A11, CYP2C19, CBR1, PTGIS, CYP2U1, CBR3, PLA2G1B, LTC4S, GGT1, GGT7, ALOX5, PLA2G2F, PLA2G2E, PLA2G5, CYP2J2, PLA2G6, GPX7, CYP2C8, LTA4H, CYP4A22, PLA2G4E, PLA2G4A, PLA2G3, GPX4, CYP2C9, GPX5, CYP2E1, GPX2, ALOX12, GGT6, CYP2C18

Column: peerj-08-10320-s004.xls-96DEGs-gene
Caption: between LUAD and paired non-tumor samples were identified from the further analysis (Fig. 2; **Table S4**)  Differentially expressed genes (DEGs) identified between LUAD and paired non-tumor samples and those genes associated with OS using univariate  Click here for additional data file
Genes (96): GGCT, MIF, CA2, PKM, TPI1, ATIC, ALOX5, PIP5K1B, GOT1, QPRT, RRM2, GFUS, PC, NME4, PTGDS, NT5E, ASS1, SEPHS2, FLAD1, ALDOA, ALOX15, CAT, SHMT2, SRM, HPRT1, GPI, HMOX1, PAFAH1B3, PAICS, NME1, TXNRD1, POLR2H, HK3, PTGES, ITPKA, AOC3, HGD, PLA2G1B, B4GALT2, LDHB, IDH1, PSAT1, ASNS, LDHA, ALDH3B2, AOC1, MDH2, PAPSS2, GPX3, PYGB, PLA2G4A, LYPLA1, LPL, ALDH1B1, DTYMK, CA9, LYPLA2, ISYNA1, ALDH18A1, SGPL1, PFKP, GFPT1, TK1, APRT, NPR1, MTHFD2, IDH2, G6PD, GSR, ACSL5, UGDH, CDA, CANT1, ACP5, CBR3, CBR1, CP, TYMS, MAOB, CA3, CA4, PYCR1, ACHE, OAT, ACADL, EPRS1, XDH, ADH1B, AHCY, P4HA1, ALDH2, GPD1, FMO2, GALE, GCLC, FBP1

Column: peerj-08-10320-s004.xls-7_significant_genes-id
Genes (7): PTGES, LDHA, PKM, TYMS, RRM2, TPI1, PFKP
